Paper: PMC10316635 (part 1 of 6)
Gene lists read by software from the paper's tables and supplementary files (Rummagene). Names were converted to human gene symbols, whatever the organism studied; row order is not kept.

Column: 12885_2023_11095_MOESM6_ESM.xlsx-genes_OS_groups_gain-Gene
Caption: Supplementary Material 6
Genes (373): CCDC166, BOP1, UBAP2, APTX, MRPS7, OC90, SDC2, MAF1, YWHAZ, KCNS2, EBAG9, COL14A1, ESRP1, COMMD5, SBSPON, RSPO2, UQCRB, C8orf76, LRRCC1, AGO2, CATSPERQ, MTERF3, SCX, CYP11B2, PTK2, HHLA1, KHDRBS3, C8orf33, SLC7A13, GPT, MROH5, FABP4, ELAVL2, INTS8, ZNF623, PHF20L1, ZHX2, DNAI1, TRAPPC9, STMN2, PSKH2, PLAA, TMEM74, ST3GAL1, FAM135B, AARD, KCNQ3, ZNF696, SLC25A19, RGS22, CDH17, RPTOR, RAD54B, C9orf72, ZNF34, CEP295NL, MTDH, PMP2, AZIN1, FABP5, SPINK4, TIGD5, GGA3, CNGB3, TBC1D31, IFT74, RDH10, LY96, RIPK2, TG, LRRC69, DGAT1, BAALC, PTPRD, RMDN1, MAPK15, ACO1, CHMP4C, STAU2, SPMIP6, PTP4A3, PYCR3, CHRAC1, PKIA, SPAG1, FSBP, RUNX1T1, DNAAF11, DCAF4L2, DCAF12, PRPSAP1, HNF4G, PLEKHF2, ZNF7, RPL30, TERF1, DPY19L4, DSCC1, CPQ, KIF24, AANAT, EQTN, CTHRC1, CCNE2, GRHL2, VIRMA, EIF3H, ELOC, SLC33A2, CYC1, CRISPLD1, LINGO2, SCRIB, TSNARE1, ERICH5, DECR1, WDR97, LY6D, TSPYL5, SLURP1, ODF1, SPHK1, VPS13B, BAG1, MTSS1, SLC52A2, FZD6, ZNF250, FAM91A1, OSGIN2, LYNX1, SNX16, MTBP, UBAP1, CNBD1, DPYS, GRINA, VPS28, RBM12B, DENND3, ARHGAP39, WWP1, CYRIB, TOP1MT, FBXO32, NUDT2, NAPRT, GLI4, CCN4, TMEM67, SLC30A8, GDAP1, KCNK9, HSF1, PUF60, RAD21, LRP12, B4GALT1, EXT1, ARC, ST18, TYW2, NIPAL2, SYBU, NFX1, LY6H, SNX31, TAF1L, E2F5, C8orf89, CIBAR1, CA2, ZFHX4, ANKRD46, AQP3, TNFRSF11B, SLC39A4, PEX2, PXDNL, LRRC19, SACK1A, ABRA, PARP10, RHBDF2, FER1L6, FBXL6, EEF1D, ENY2, RECQL4, GDF6, EMC2, KIFC2, PAG1, UBR5, MAFA, CNTFR, ZNF251, IZUMO3, USP36, SCRT1, ST6GALNAC1, TATDN1, NDUFB9, MATN2, RRM2B, ASAP1, CYGB, OPLAH, CPSF1, MRPL13, MYC, CANT1, ZFAT, RBIS, HGH1, C8orf88, CA1, ZHX1, EIF3E, AQP7, SLC26A7, NECAB1, JRK, MYORG, LRRC14, NDRG1, ZFP41, LYNX1-SLURP2, RNF139, SNTB1, EXOSC4, FOXH1, CHMP5, TRHR, STK3, LAPTM4B, TRIQK, RNF19A, SLC45A4, NDUFB6, OSR2, TMEM215, C8orf82, CPNE3, RIDA, SLA, ZFAND1, POP1, FABP9, NOL6, ZFTRAF1, TMEM71, LY6E, SLC25A32, UBE2R2, RIGI, UBE2O, COL22A1, ENPP2, ZNF707, C1QTNF1, FABP12, TUSC1, DCSTAMP, COLEC10, NRBP2, MIF4GD, POU5F1B, COX6C, ANKRD18B, NTAQ1, PLEC, NUP85, GPIHBP1, FAM219A, KLF10, SUMO2, TEK, NCALD, RPL8, DEPTOR, TMEM65, LY6K, CFAP418, DNAJA1, SPATC1, MAL2, MROH6, GRB2, TMEM70, PCMTD1, ZHX1-C8orf76, ADCY8, MED30, KCNB2, FBXO43, MOB3B, DERL1, TAF2, JPH1, PABPC1, PSCA, KLHL38, GEM, LRATD2, TONSL, TMEM64, ANXA13, IMPA1, KCNV1, GSDMD, SLC10A5, UBE2W, CALB1, RALYL, SLURP2, TP53INP1, CYP11B1, HAS2, EFR3A, ZNF517, CAAP1, ZC3H3, POLR2K, NDUFAF6, ATAD2, PRSS3, MMP16, RIMS2, LYPD2, SACK1H, ST6GALNAC2, CA3, ZNF706, PDP1, GSDMC, DCAF13, NBN, ADCK5, ADGRB1, SHARPIN, NUDCD1, ENGASE, GML, ENHO, RBFOX3, RHPN1, TOPORS, CA13, PTDSS1, PPP1R16A, UTP23, LRRC24, EPPK1, THEM6, MROH1, ZNF16, GFUS, SAMD12, PKHD1L1, LGALS3BP, OTUD6B, PRCD, ATP6V1C1, PIP4P2, ANGPT1, PI15, GPR20, RPL7, GPAA1, ATP6V0D2, SMU1, TIMP2

Column: 12885_2023_11095_MOESM6_ESM.xlsx-genes_OS_groups_gain-Gene_1
Caption: Supplementary Material 6
Genes (597): PARP15, ZSWIM1, MAP1LC3A, HNF4A, EEFSEC, CMSS1, ZMYND8, TRIM42, SUCNR1, ASIP, TF, P2RY1, SCHIP1, TFG, BFSP2, ACSS2, HTR3C, KNG1, SLC12A8, MLF1, KPNA1, PPP2R3A, AHSG, B3GNT5, GFM1, EIF2B5, GPR160, SMC4, PIGT, TP53INP2, ATP13A3, PHC3, PARP9, KCNS1, MISO1, CP, AHCY, ZDHHC19, DZIP1L, COPG1, ATP1B3, CPNE4, ADGRG7, SEC62, KCNMB2, TFRC, FBXO45, PLTP, ZHX3, OR5H2, ACAP2, GABRR3, PAK2, CAMK2N2, MRPL47, H1-8, FAM162A, ALG3, OTOL1, DCBLD2, ETV5, LXN, MED12L, CPN2, NECAB3, WFDC5, DNAJB11, SHOX2, CPOX, OR5H1, NCEH1, FNDC3B, RTP4, TMEM212, WFDC8, RARRES1, TXNRD3, EPHB1, IGF2BP2, WFDC6, PIGZ, TPRA1, ACOT8, UMPS, FETUB, CPA3, OPA1, ACTRT3, OSER1, PLS1, ANAPC13, SEMG1, TNFSF10, ARMC8, TFDP2, PIGU, NMD3, KY, AP2M1, ETFBKMT, MSL2, SERPINI1, MMP9, HES1, CHST2, ZNF639, UBXN7, MUC13, CD40, LEKR1, PARP14, AMOTL2, TRA2B, SLC13A3, RNF168, PCYT1A, ROPN1B, SLC25A36, IFT80, ATP13A5, TRMT10C, RBP1, TRPC1, UBA5, RNF7, USP13, MUC20, GRK7, KALRN, FAM43A, COL6A5, WFDC10B, KCNK15, SLC7A14, NCBP2, SSR3, FILIP1L, ELMO2, CLDND1, CSTA, GP9, B3GALNT1, ACAD9, TMCC1, GPR149, CHCHD6, TOPBP1, WWTR1, TM4SF4, PIK3CA, P2RY13, NFKBIZ, SPINK4, TNIK, GK5, FAM131A, HM13, RYK, ACTL6A, SNX21, U2SURP, DCUN1D1, GMNC, PABPC1L, TMEM108, NEURL2, NME9, MME, EFCAB12, HLTF, CCDC39, PXMP4, ST3GAL6, ASTE1, DENND5B, MYLK, PKIG, ZBBX, MUC4, EPHB3, ACAD11, GHSR, IQCJ-SCHIP1, PTX3, SPINT4, MFN1, GRHL2, MGLL, RPN1, OR5H14, RUVBL1, HEG1, TP53TG5, VWA5B2, TTC14, GGT7, CNBP, TP53RK, SPATA16, CDK5RAP1, SEC22A, ABCF3, FOXL2, WDR49, KLHL24, GPR15, GP5, MCM2, FOXL2NB, TRPC4AP, HTR3E, WFDC12, RIOX2, XPC, MBNL1, PSMD2, SLC9A9, LRRIQ4, PIK3CB, SENP5, LSG1, PCIF1, ATP13A4, TRH, DYNLRB1, ECE2, PLSCR5, SNX4, AMN1, ISY1, P2RY12, OR5K3, SI, TBCCD1, RALY, FXR1, NMNAT3, GTSF1L, MYBL2, ABTB1, RRM2B, EIF4A2, RSRC1, GPR171, TMEM207, SRSF6, RPL22L1, PLSCR2, CRYGS, GYG1, SNTA1, MASP1, CBFA2T2, DNAJB8, PIGX, SINHCAF, SOX14, CEP19, ADCY5, CLDN1, SELENOT, P3H2, CCN5, SYS1, CLDN11, TNK2, SLC51A, ZNF335, DIPK2A, OR5H15, ST6GAL1, ALG1L2, CFAP100, RNF13, CD86, LRRC34, C20orf144, ZBTB11, DNAJC13, PRR23C, PRR23A, CHMP4B, CLSTN2, PLD1, EPPIN, MAP3K13, GPR87, DTX3L, EIF2S2, YWHAB, MYH7B, SENP2, ZIC1, AZIN1, SKIL, BCL6, EPPIN-WFDC6, LAMP3, COX4I2, UBR5, DGKG, TM4SF1, SLITRK3, VPS8, GMPS, OR5H6, MAGEF1, SPTSSB, RAB6B, HACD2, CLCN2, PDIA5, IFT122, COPB2, B4GALT1, MRPL3, ECT2, HTR3D, ATP11B, PARL, PFN2, OSTN, TBC1D23, KLHL6, TM4SF18, RHO, GSS, PLCH1, DBNDD2, SPATA25, L3MBTL1, MYC, SAMD7, DHFR2, SRPRB, KCNMB3, GOLIM4, XXYLT1, PRKCI, IMPG2, WFDC2, BCHE, BAG1, NXPE3, RTP2, RBPJL, RAB7A, TIPARP, PYDC2, ANKRD18B, NDUFB5, ZXDC, TMEM45A, ARHGEF26, EIF4G1, E2F1, SERINC3, TOP1, SEC61A1, EEF1AKMT4-ECE2, UROC1, LNP1, GNB4, MCCC1, ITCH, CDV3, MYNN, SERP1, ITGB5, ATR, BICD1, IGSF10, ALCAM, ZNF334, NIT2, ZNF148, LRRC31, C3orf80, DDX11, KBTBD12, SLPI, LPP, IL12A, PLXNA1, SEMA5B, OR5K2, CASR, PCCB, TBL1XR1, NCOA6, OR5K1, CPB1, ATP2C1, KPNA4, SLC12A5, CHMP5, CLDN18, RFC4, CEP63, MRAS, AGTR1, H1-10, TOX2, ACKR4, CLDN16, MECOM, MB21D2, ARL6, C3orf70, PLAAT1, YEATS2, MAP6D1, LIPH, SLCO2A1, MELTF, SENP7, EFCC1, APOD, SLC33A1, KCNAB1, ZMAT3, TM4SF19, RAB43, WFDC3, ESYT3, CRYBG3, ALDH1L1, SPSB4, OR5K4, C3orf22, WDR53, DNTTIP1, SMU1, MCF2L2, RTP1, COL8A1, WDR5B, FITM2, EPHA6, NEK11, IL20RB, PIK3R4, NPHP3, ARL13B, PCNP, PLCG1, OSBPL11, RBP2, JPH2, SLC2A10, WFDC10A, IL1RAP, HRG, ABCC5, PPM1L, TPRG1, TNNC2, NRROS, WFDC13, PCOLCE2, NCOA5, SEMG2, NUDT16, TRIM59, IFT52, STX19, REM1, MACROD2, VEPH1, SLC35H1, EHHADH, PLOD2, FGF12, NCOA3, STK4, EYA2, WFDC11, TOMM70, UBE2C, DHX36, ODF1, SLC49A4, PLSCR4, NCK1, SERPINI2, TMEM41A, MBD4, PEX5L, DYNLT2B, PPP1R2, PRR23B, ABI3BP, UTS2B, TTPAL, WFDC9, PODXL2, SGK2, ZBTB38, SLC35G2, SPINT3, BCL2L1, CCNL1, AQP3, DNAJC19, ISY1-RAB43, DNAJA1, RPL24, SOX2, ID1, LSM3, CEP70, IQCJ, PTPRT, COL6A6, EEF1AKMT4, FAIM, MATN4, NSUN3, ZPLD1, KLF15, AADAC, RASA2, PLXND1, HSPBAP1, CHD6, HMCES, OR5AC2, GATA2, PRR23E, ZNF341, RESF1, STAG1, HPS3, PDCD10, CCDC50, CHST13, CTSA, CEP97, H3-5, ACTL10, NFX1, SST, ZSWIM3, SLC2A2, MIX23, EIF5A2, GDAP1L1, PLSCR1, THPO, ACP3, MRPS22, SDC4, OCSTAMP, AADACL2, CFAP92, PI3, TP63, ERICH6, CDH22, COMMD2, TMEM44, ZIC4, ANKUB1, SLC41A3, RIMS4, NAALADL2, KLF10, LRRC15, A4GNT, XRN1, EIF2A, DBR1, NOL6, AQP7, PXYLP1, SMCO1, SIAH2, RPL39L, ARL14, EMILIN3, POLR2H, CBLB, ADA, NCALD, PAQR9, CLRN1, TOMM34, MFSD1, CHRD, ADIPOQ, LPIN3, RAP2B, DVL3, TSC22D2, NLGN1, P2RY14, R3HDML

Column: 12885_2023_11095_MOESM6_ESM.xlsx-genes_OS_groups_gain-Gene_2
Caption: Supplementary Material 6
Genes (458): FLAD1, OR2G3, RHBG, EXOC8, RXFP4, LYST, CLSTN2, GPR149, ZPLD1, GFM1, AGTR1, CEP70, CATSPERE, CCDC116, YY1AP1, MCHR1, TRIM42, OR2T35, TDRKH, TCHH, ASH1L, SLC51A, SIPA1L2, PLD5, ZBTB7B, WDR49, SMCO1, AADAC, DISC1, OTOL1, MED12L, CMSS1, PCOLCE2, MTR, LMNA, WDR64, PRR23B, DRICH1, FILIP1L, SERPINI1, TBL1XR1, GJC2, OR2G6, MAP3K21, RNF13, PLCH1, TRIM11, ZIC4, TM4SF19, ACTN2, ZNF672, NVL, WWTR1, NRROS, OR2T8, PCNP, OR14C36, DHFR2, MRTFA, P2RY13, GNG4, PMF1-BGLAP, NXPE3, MELTF, LGALS8, CHML, SLC35F3, SIAH2, ZP4, OR2W3, DESI2, SENP7, OR13G1, ENAH, TSC22D2, FH, H2BC26, WNT9A, ADGRG7, APOD, EPHX1, SERPINI2, KRTCAP2, SUCNR1, IL12A, SDE2, DRC8, KMO, CCSAP, AKT3, RAP2B, PPP1R2, P2RY1, RBP2, ERICH6, ABCB10, OR2T5, OR2B11, CEP97, PIK3CB, ACTA1, IQCJ-SCHIP1, LYPD8, SPSB4, OR2T6, CHST2, GYG1, SPTSSB, CGN, TRPC1, SPRTN, RARRES1, ZDHHC19, CELF3, CP, ARV1, TAF5L, TM4SF1, ZBBX, OR2T2, BECN2, OR2G2, FLG2, NUP133, TMEM191C, GNPAT, IGLL1, PPM1L, OR1C1, CABIN1, DAP3, SSR3, AHCTF1, ABI3BP, TM4SF4, ZBTB18, SUSD2, PPIL2, ZNF669, LENEP, ARID4B, VHLL, OR2C3, DYNLT2B, TSACC, THEM4, FSAF1, OR14A16, HCN3, ENTREP3, KCNK1, NMD3, ZNF678, MME, SMC4, MRPS22, CRNN, UBXN7, KIF2B, MEX3A, SNAP47, C2CD4D, PIK3CA, DBR1, S100A11, GPR137B, GREM2, NTPCR, SLC7A4, JMJD4, EIF2A, HNRNPU, UBE2L3, H3-4, MUC20, IGSF10, TRMT10C, NME9, OR2L8, COL8A1, MT1HL1, MUC1, ARL14, ZNF695, WDR53, RIMBP3C, CAPN9, ACBD3, TMEM63A, LEFTY2, RGS7, TFG, TSNAX, SOX14, SRP9, SCCPDH, MECOM, MTX1, SLC25A36, CHRM3, LBR, CPB1, RUSC1, OR2T34, PTX3, P2RY14, SNX27, OR2T3, GUK1, OR2T29, DCST2, NID1, PBXIP1, THAP7, AGT, FAM89A, SSR2, GALNT2, EFNA4, COX20, PAQR6, COPB2, SHC1, NFKBIZ, TM4SF18, STX19, TBC1D23, U2SURP, CLRN1, TCHHL1, CCNL1, LZTR1, NLRP3, DPM3, WNT3A, SDF2L1, OPN3, YDJC, H2AC25, HLF, NIT2, P2RX6, PDCD10, GPR171, SEMA4A, BCHE, SLC50A1, ARMC8, MISO1, PPM1F, SHOX2, RAB25, TBCE, GMPS, HRNR, TRIM67, OR2AK2, SYT11, GGT5, OR2T1, MRPL55, PLSCR2, TOMM20, S100A10, CCT3, THEM5, URB2, CEP170, B3GALNT2, PMF1, SLC33A1, OR2T4, PGBD2, GBA1, AADACL2, LIN9, HLTF, RHOU, PLOD2, LEFTY1, MRPL9, PLSCR5, LEKR1, OR6F1, PSEN2, PAQR9, ZMAT3, RPL24, PARP1, EDARADD, C1orf198, MFSD1, ZBTB11, TFRC, FLG, ESYT3, MIXL1, PCNX2, SH3BP5L, LXN, OR2L5, TMEM45A, KPNA4, RAB4A, RPTN, SI, PRSS38, SPMIP3, TRIM59, EXO1, LRRC74B, GPR87, CDC42BPA, PRR23C, CLK2, UBQLN4, CNIH3, ARHGEF2, RIIAD1, GON4L, ADSS2, MBNL1, BGLAP, PFN2, ZNF692, PAK2, OR2T11, TNK2, NMNAT3, TRIM46, TOP3B, OR2T10, IBA57, RSRC1, SLITRK3, IFT80, CKS1B, NCBP2, PKLR, DCST1, ARHGEF26, PIGZ, TUFT1, PXYLP1, OR2T27, RYR2, MAP1LC3C, KCNMB2, TARBP1, SLC25A44, SENP5, FDPS, GCSAML, OR2L13, GLMP, H3-3A, PGBD5, YPEL1, MMD, CPA3, CNST, IQCJ, NSUN3, PIGX, ADAM15, FAIM, PCYT1A, RIT1, DHX36, MUC4, OAZ3, OR11L1, GGPS1, ITPKB, COG2, RBM34, B3GALNT1, EGLN1, PRR23A, GOLIM4, ZIC1, MSTO1, HPS3, SMG5, ACAP2, MAP10, PYCR2, DZIP1L, SCHIP1, FBXO45, TOMM70, IRF2BP2, SDCCAG8, LINGO4, KHDC4, HIC2, C1orf35, KIF26B, ARF1, AIFM3, PMVK, WDR26, OR14I1, DNAH14, ERO1B, VEPH1, RIMBP3B, RGL4, EFNA3, TTC13, PLSCR4, THBS3, CNIH4, PROS1, COMMD2, MRAS, DIPK2A, SLC9A9, RNF168, SERP1, RORC, COQ8A, TRIM17, RBP1, SCAMP3, ZNF124, FMN2, C3orf80, MAPK1, ARL13B, A4GNT, MLF1, FOXL2, RNF187, ZNF670, TFB2M, EFNA1, TMEM79, FOXL2NB, TIPARP, LAMTOR2, STUM, HEATR1, ANKUB1, IMPG2, ZNF496, SELENOT, KCNAB1, PLSCR1, SMYD3, LNP1, CLDN18, PYGO2, XXYLT1, TRIM58, CEP19, VN1R5, P2RY12

Column: 12885_2023_11095_MOESM6_ESM.xlsx-genes_OS_groups_gain-Gene_3
Caption: Supplementary Material 6
Genes (888): ZC2HC1A, MMP9, PIGU, TRIQK, RIPK2, RGS22, ZC3HAV1, SNTB1, PPP1R37, DCAF12, FAM219A, ENPP2, H3-3B, EMC2, UBR5, AKNA, ANGPT1, TESK1, POLR1E, CFAP418, TMEM71, COL22A1, ENY2, KIF12, EIF2B4, TIGD5, FRMPD1, UTP23, DERL1, PXMP4, PLTP, TRMT10B, CD300C, CNTNAP3, UNK, CYC1, KHDRBS3, RECQL5, IL33, SLC7A14, CKM, OR5H1, MAPK15, ANKRD46, IFNE, TG, DENND4C, IFT70A, ITCH, HEY1, SERINC3, PLAAT4, TRAPPC6A, SPATA31F1, MED30, RPL7, SPMIP6, GPR160, SPINT3, PLAAT5, SLC52A2, CCDC171, SMU1, PIGT, LRRCC1, NDUFB9, CHRAC1, C9orf72, NTAQ1, XPC, RIDA, PPP1R13L, LPIN3, NHERF1, JPT1, ATAD2, EIF2S2, GPN1, JRK, PAX5, CLTA, KIAA1549, ATP13A3, RPTOR, RPL38, LINGO2, PPM1G, ACTRT3, GPR20, ZNF696, LYPD2, RAD54B, ZBTB10, RIGI, LY6E, CTSA, UBE2R2, CNBD1, SPTBN4, KCNK9, UBAP2, IFNA17, TONSL, RHPN1, CCL19, SMARCA2, ERLN, CANT1, RESF1, PXDNL, RUSC2, GAA, UBN2, NUDT2, HGH1, SNAPC3, NOL6, ARID3C, LY6K, CD72, KLF14, RPS6, TNIK, GDAP1L1, CPOX, WFDC11, VCP, DCAF10, CHMP4C, ODF1, WDR97, TYW2, LRRC14, PUF60, TEPSIN, IFNA4, ETFBKMT, MRPL38, TYRP1, NOTUM, ARMC7, KDM4C, KLC3, TMEM8B, CD300A, NCEH1, SERTAD1, FABP12, HAUS6, GLI4, CRISPLD1, CCL27, ZNF34, TNFRSF11B, LPP, DEPTOR, RELB, WBP2, ADA, RPL30, SACK1H, SLC12A5, INTS8, PI3, FADS6, ENPP7, IGFBPL1, CDK5RAP1, MOB3B, APTX, ADAMTSL1, SRSF6, RLN2, SLC22A10, EXOC3L2, TOMM34, C8orf76, ZHX1-C8orf76, RPL22L1, FBF1, NIPAL2, SNX17, SH3GL2, RMDN1, SLC30A8, MYC, CHMP5, KLHL38, GRM8, RECK, GBA2, PTK2, PUM3, RCOR2, E2F5, SLC25A51, SACK1A, GRIN2C, GGA3, RTN3, IL11RA, CBFA2T2, HID1, SNX16, FAM91A1, RFX3, CDH17, TUSC1, MLLT3, E2F1, KCNQ3, L3MBTL1, YWHAB, RIC1, IFNA21, COL14A1, SLC24A2, PSIP1, NDUFAF8, GPIHBP1, DMAC1, SPINDOC, TMEM268, CD300E, OR5K3, IMPA1, RANBP6, WFDC10B, PRKAG2, SDC4, IFNA2, ZFHX4, DCBLD2, ERMP1, FSBP, ZFP41, MTSS1, AMBP, HINT2, GSDMD, TTC39B, POU5F1B, CNTLN, KCTD2, HHLA1, DNTTIP1, GLDC, DNAI1, MPDZ, EXOSC3, BTBD17, PHF20L1, IFNA10, EGLN2, FOXH1, BNC2, KCNK15, MROH6, NUMBL, MTAP, AOPEP, EIF4A3, GRINA, BCL2L1, FNDC4, UBE2C, MYO15B, FREM1, CPSF1, ECT2, YWHAZ, MIF4GD, SCX, RPP25L, CCDC40, STK4, PTDSS1, ST18, B4GALT1, SINHCAF, SCRT1, COX6C, OTUD6B, CLASRP, DECR1, MARK2, SLC26A7, FABP4, RIMS2, TPD52L3, ATP6V1G1, EQTN, CTHRC1, EFR3A, NECAB1, ZHX3, JAK2, FDXR, SLA, ST6GALNAC1, HNF1B, ITPKC, HSF1, LGALS3BP, FBP1, PHC3, ZFPM2, MROH5, SAP30BP, CRYBG3, POLR2K, IFT172, DNAAF11, GOLIM4, CENPX, TMEM213, LSM3, ELAVL2, BTBD3, RFNG, SLC25A19, FBXO32, SEMG1, TNNC2, LY6H, ERRFI1, PIP4P2, LYNX1-SLURP2, DCXR, CCDC166, MATN4, EBAG9, TATDN1, SDC2, FER1L6, VIRMA, ATP6V0A4, CYP11B1, CD300LD, DGAT1, EPPK1, CER1, WFDC10A, IFNA1, ST3GAL6, SPATA31F3, ADGRB1, RBIS, MARK4, SAMD7, SUPT7L, ACSS2, IL7, MSMP, CBX4, OTOP2, FMC1-LUC7L2, FZD6, PABPC1L, AQP3, SMIM5, SBSPON, SIGMAR1, CIMIP2B, OR5H6, ZNF572, PCIF1, TMEM94, RIMS4, HRCT1, WFDC3, TSEN54, IFNA8, DUS1L, AHCY, LRRC31, RALYL, HACD4, PLAAT3, PYCR3, TERF1, FAM221B, RPL8, ALDH1B1, PLEC, PSCA, BLVRB, CPNE3, ZNF251, WFDC13, ASAP1, MYBL2, LUC7L2, GLIS3, MYORG, GFUS, EEF1D, CA2, SPATA31G1, CHMP6, OR5K2, GRB2, NPTX1, TAF1L, ERCC2, PLIN2, TTPAL, RBM12B, COL27A1, RAB4B, LRP12, PLPP6, MATN2, KCNV1, SHKBP1, SPAG1, ASPSCR1, MMP16, RBPJL, GALNTL5, ERICH5, PTP4A3, TMEM212, ZCCHC7, BRD10, PLAAT2, TOPORS, DCSTAMP, GNE, TP53INP2, PDCD1LG2, WFDC2, OR13J1, ACOX1, ZNF7, ZNF517, SPATA31A1, RIOX2, TOP1, TEK, IFNA5, ZSWIM3, EPPIN-WFDC6, KCNV2, OSER1, DMRTA1, VLDLR, SLC1A1, ATP6V1C1, KCNS2, ZHX2, ACER2, CDC37L1, CA3, CIBAR1, AMN1, RLN1, NDRG1, DMRT2, ESRP1, FMC1, LY96, ZDHHC21, AQP7, ACTL10, C20orf144, CDKN2B, LURAP1L, CHMP4B, SPAG8, DNAJA1, NBN, PRSS3, NCALD, ANKRD18A, IFNA13, IFT56, SKIL, UBAP1, LRRC45, TSNARE1, CCDC121, LLGL2, LRRC69, CDR2L, LRRC19, RCL1, MAF1, LOC730098, C8orf82, POP1, RRAGA, SLC33A2, TMEM74, MACROD2, DMRT3, CCN5, SIT1, DPY19L4, FAM135B, COX4I2, SHARPIN, RBFOX3, GTF3C2, DYNLRB1, STAU2, PIGO, DBNDD2, TRHR, MPV17, WHRN, CYP11B2, OR5K4, PLGRKT, VPS13B, RNF19A, ZNF618, ORM2, UBE2W, PABPC1, SERTAD3, TRAPPC9, PSKH2, RAD21, ZFAND1, C1QTNF1, FASN, CD300H, PLAA, VPS28, OSGIN2, NPR2, SNRPA, WFDC12, PTPRT, ANKRD18B, GALNT11, SLC2A2, INSL6, ZNF16, REM1, NFE2L2, GSDMC, NEURL2, SLC38A12, C8orf33, NECAB3, CAAP1, CA9, SPATA31A6, ANXA13, DCAF13, C8orf88, LGALS12, NDUFB6, FBXO43, GLIPR2, KLF10, GPR15, CA1, CARD14, SLC22A9, PLCL2, EMILIN3, ATP5PD, STMN2, GCKR, GALK1, NAT9, LYNX1, CA13, LY6D, OXR1, CREB3, CNTNAP3B, RSPO2, COLEC10, STK3, SLPI, FBXO10, WFDC6, NFIB, DMRT1, STOML2, BAALC, KIFC2, CBX8, GEMIN7, ZNF623, WFDC9, SLC39A4, ORM1, AZIN1, LMTK1, RRM2B, TMEM64, GDF6, ZC3H3, RNF139, TP53INP1, GPT, ASIP, SLC45A4, IZUMO3, PPP1R16A, SAXO1, LRRC15, ZBTB5, CCL21, ENDOV, TMEM215, GEM, SLURP2, CCIN, SPATA25, BOP1, SGSH, ZNF658, SNTA1, MRPL58, SYNRG, CLDND1, IFNW1, IFNA16, IFNB1, SPINK4, ST3GAL1, OSR2, ZFAT, ARC, NRBP1, EXOSC4, ADCY8, DDX52, OR5AC2, PHF24, MELK, CATSPERQ, SATB1, TOMM5, EPPIN, ACO1, MAL2, KRTCAP3, COQ8B, ZNF335, TTYH2, SHB, ZNF707, IFNA7, BLOC1S3, OR5H15, SYBU, UNC13B, PKHD1L1, ABRA, LRRIQ4, FABP5, DPYS, FABP9, PDP1, SEC62, UBAC2, IFT74, KCNB2, CASKIN2, NCOA6, TPD52, ITGB4, GALT, TMEM65, ATOSB, CYP2A6, FNDC3B, SPATA31H1, ZFTA, EPHA6, CCNE2, SPATC1, SCRIB, AGPS, DCAF4L2, PARP10, IFNK, MLANA, INSL4, DENND3, MIA, NUP85, SNX31, COMMD5, GABRR3, HES1, TNFSF10, GPAA1, FBP2, SLC26A11, H3-5, PMP2, CNGB3, GPR183, TIMP2, TBC1D5, GTSF1L, HNRNPA3, ID1, JPH2, LAPTM4B, THEM6, TADA2A, KIF24, DSCC1, ZNF296, LTBP4, ARL6, NT5C, ACTMAP, CCN4, SLC10A5, ACOT8, PKIG, RUNX1T1, SPINT4, TRPS1, MAP1LC3A, OR2S2, BAIAP2, GRHPR, UHRF2, CYP2B6, GP5, EIF3E, ZNF513, RAC3, GML, DNAI2, CD300LF, RNF38, CPN2, TBC1D16, TOX2, OR5H14, NRBP2, ZSWIM1, PI15, SNX21, ENGASE, SPATA6L, CLDN11, KCNS1, NFX1, MAFA, JPH1, GSS, CD274, CNTFR, C8orf89, USH1G, CEP131, TPM2, ATP6V0D2, SPATA31A5, AARD, AK3, OR5H2, KLHL9, MYNN, OPLAH, FITM2, WFDC8, ZNF704, GRHL2, MRPS7, ZNF706, GPR18, PLCG1, CYRIB, ADCK5, MROH1, LRATD2, PCMTD1, HNF4G, SGK2, GHSR, ZC3HAV1L, LRRC24, SLC4A1AP, FOCAD, DENND5B, OTOP3, ZNF341, CD300LB, ZNF512, TBC1D31, PEX2, MTDH, WFDC5, R3HDML, SEMG2, NAPRT, SYS1, RECQL4, PLD1, RAB37, WWP1, TP53TG5, KANK1, CCDC107, GPS1, EIF5A2, NDUFAF6, PLEKHF2, MRPS28, ATL3, OR5K1, GPR142, PAG1, TRIM65, CDKN2A, DOCK8, PRKCI, TRIM47, IFNA14, EXT1, SPAAR, DCTN3, DNAJB5, GPRC5C, RDH10, USP36, MYH7B, ELOC, BAG1, KIF19, SLC25A32, ZNF250, TLN1, SPATA31A3, SLURP1, ZHX1, MTBP, LRRC34, CPQ, OC90, FBXL6, CALB1, NUDCD1, DDX11, ENHO, MRPL13, SAMD12, TMEM70, BICD1, SPATA16, FANCG, TRPC4AP, EIF3H, DUSP14, SUMO2, TAF2, ZFTRAF1, GDAP1, UQCRB, HNF4A, HAS2, ARHGEF39, CHD6, TOP1MT, TSPYL5, SLC38A10, TMEM67, AGO2, GGT7, IFNA6, PTPRD, MTERF3, CYP2A7, HM13, RALY, NKPD1, PKIA, RGP1, ARHGAP39, SLC16A5, SLC7A13, IFT52, CEP295NL, CBX2

Column: 12885_2023_11095_MOESM6_ESM.xlsx-genes_OS_groups_gain-Gene_4
Caption: Supplementary Material 6
Genes (191): GPT, KIFC2, HRNR, TIGD5, NQO2, ZNF517, SNX27, SCRT1, EEF1D, FOXH1, RUSC1, C8orf82, MAPK15, TG, LY6D, ZNF250, MUC1, EFCAB3, PHF20L1, SCRIB, PTP4A3, CPSF1, TDRKH, PYCR3, SOS2, GMDS, OPLAH, TCHHL1, ASH1L, FOXQ1, DGAT1, TMEM71, AGO2, LYNX1-SLURP2, FAM135B, PARP10, SLC33A2, ZNF251, SLC22A23, ASAP1, ZFAT, MROH1, THEM5, CATSPERQ, C2CD4D, PUF60, GML, CYP11B2, SLC45A4, LY6E, DENND3, GLI4, MTX1, SERPINB1, GPAA1, KHDRBS3, LY6K, CYC1, LYNX1, RHPN1, ZNF623, NAPRT, WDR97, KRTCAP2, THEM6, LINGO4, ZNF34, ZNF7, PLEC, CYRIB, HGH1, KCNQ3, DPM3, TONSL, ZFP41, BPHL, MRPL9, OC90, LRRC14, PKLR, HCN3, VPS28, EFR3A, FBXL6, ZNF16, C18orf54, COMMD5, PAPLN, PSEN1, MROH5, SLC50A1, SCAMP3, NDRG1, MYLK4, OAZ3, SLURP1, ST3GAL1, CHRAC1, CCDC166, DNAAF11, SLC39A4, GBA1, FAM133A, SCX, C8orf33, MYC, RAD51B, KCNK9, ADCY8, NRBP2, AZIN1, MAF1, PTK2, HSF1, FOXF2, SLURP2, SERPINB6, GSDMD, DYNAP, PPP1R16A, VCPKMT, GPIHBP1, COL22A1, MARCHF10, ZNF707, RBM25, TUBB2A, PXDC1, EPPK1, SHARPIN, TOP1MT, TLK2, LYPD2, SPATC1, HHLA1, GPR20, LY6H, GSDMC, L2HGDH, BOP1, CYP11B1, STARD6, MRC2, S100A10, LRRC24, CLK2, JRK, ADCK5, TCHH, GFUS, MSTO1, S100A11, RPL8, MAFA, FOXC1, FAM50B, RORC, EXOSC4, SLA, TSNARE1, WRNIP1, METTL2A, THBS3, PSCA, ZNF696, SLC52A2, NAP1L3, THEM4, ENTREP3, MROH6, GRHL2, ARC, TRIM46, ZFTRAF1, YY1AP1, RPTN, FDPS, RIPK1, ZC3H3, ARHGAP39, CELF3, CCN4, SERPINB9, ADGRB1, RIIAD1, RECQL4, SACK1H, NUMB, GRINA, EFNA1, TRAPPC9

Column: 12885_2023_11095_MOESM6_ESM.xlsx-genes_OS_groups_gain-Gene_5
Caption: Supplementary Material 6
Genes (248): GABRR3, RXFP4, SKIL, NSUN3, LMNA, TRMT10C, PLSCR1, CHST2, CEP97, SPATA16, RNF13, GPR160, LNP1, RPL22L1, COMMD2, OR5H15, IMPG2, SERPINI2, HLTF, HES1, MLF1, PPP1R2, TM4SF1, SLC25A36, CPB1, FOXL2NB, TNFSF10, SERP1, MRPS22, TMEM212, MYNN, P2RY1, ZBTB11, NMNAT3, NME9, MSTO1, ADGRG7, GMPS, SCHIP1, P2RY14, ASIP, SELENOT, UBQLN4, SERPINI1, FOXL2, DHFR2, AGTR1, ANKUB1, PTX3, SLC2A2, RAB25, NMD3, LRRIQ4, SIAH2, MME, UBXN7, NRROS, CLDN18, OR5H2, SUCNR1, GHSR, KCNAB1, MECOM, IL12A, ST3GAL6, GYG1, PIGZ, SLITRK3, SSR3, OR5K3, WDR53, ACTRT3, WWTR1, LXN, SENP7, GOLIM4, TBC1D23, BCHE, COL8A1, PIGX, GPR87, A4GNT, PRKCI, RBP2, CLDND1, ARMC8, PCOLCE2, HPS3, CLSTN2, GPR15, CEP70, PRR23A, OR5K1, CP, PRR23B, TMEM45A, PXYLP1, GPR149, DZIP1L, ERICH6, GPR171, RBP1, RNF168, ARHGEF26, SYT11, FILIP1L, NCBP2, IGSF10, CCNL1, KCNMB2, PPM1L, PHC3, EIF2A, SLC51A, PAK2, MFSD1, CRYBG3, TOMM70, TRPC1, OR5H14, SLC9A9, GP5, PCNP, LRRC15, ESYT3, SPSB4, NCEH1, IQCJ, PFN2, TBL1XR1, SEMA4A, AADAC, MISO1, TFG, APOD, RARRES1, WDR49, LRRC31, CEP19, ARHGEF2, TIPARP, LEKR1, SEC62, PIK3CB, SLC33A1, RAP2B, AHCY, ABI3BP, SSR2, TM4SF4, EIF5A2, SMC4, SOX14, ASH1L, NIT2, TSC22D2, PDCD10, TNIK, OR5AC2, TRIM59, FBXO45, ARL14, SHOX2, ARL13B, OTOL1, STX19, MELTF, CLRN1, LPP, ECT2, DAP3, NFKBIZ, RIOX2, P2RY12, PRR23C, RIT1, OR5H6, PLOD2, ZPLD1, TNK2, ARL6, CLDN11, ZBBX, ZIC1, FAIM, DHX36, DBR1, AADACL2, MED12L, OR5H1, PLSCR2, PLD1, SPTSSB, DYNLT2B, LRRC34, GON4L, TM4SF19, IQCJ-SCHIP1, SMCO1, VEPH1, SLC7A14, PLSCR4, TFRC, PAQR9, NXPE3, DCBLD2, OR5K2, CPN2, ACAP2, ZIC4, KPNA4, IFT80, XXYLT1, RPL24, KHDC4, MEX3A, DIPK2A, P2RY13, PLCH1, PCYT1A, U2SURP, PIK3CA, PLSCR5, MBNL1, CPOX, CABIN1, FNDC3B, RSRC1, EPHA6, COPB2, ATP13A3, TM4SF18, SI, TRIM42, LAMTOR2, OR5K4, ZDHHC19, CMSS1, C3orf80, GFM1, ZMAT3, SENP5, MUC20, SAMD7, B3GALNT1, MUC4, MRAS, CPA3

Column: 12885_2023_11095_MOESM6_ESM.xlsx-genes_OS_groups_loss-Gene
Caption: Supplementary Material 6
Genes (108): KL, PAN3, EXOSC8, AMER2, GPR12, SACS, SOHLH2, ALG5, DRC11, LATS2, CDK8, SLC7A1, NHLRC3, MICU2, PDXK, SAP18, POFUT2, SMAD9, GSX1, IFT88, RASL11A, FGF9, STOML3, MEDAG, POMP, CCDC169-SOHLH2, TNFRSF19, TUBA3C, TRPC4, C1QTNF9, URAD, SLC46A3, HMGB1, USPL1, EEF1AKMT1, MPHOSPH8, SUPT20H, ZMYM2, RFXAP, PABPC3, HSPH1, TPTE2, IL17D, MIPEP, PSPC1, N4BP2L1, RPL21, PDX1, MRPL57, ZDHHC20, B3GLCT, MAB21L1, NUP58, TRAPPC10, ZAR1L, SPART, UBL3, C1QTNF9B, PROSER1, CDX2, GJB2, GTF3A, NBEA, RFC3, STARD13, SERTM1, UFM1, ZMYM5, ATP12A, SKA3, CSTB, CPAP, PDS5B, RNF6, CCNA1, USP12, SPATA13, CSNK1A1L, BRCA2, RXFP2, GJB6, POSTN, ALOX5AP, WASF3, MTMR6, ACKR3, RRP1, SGCG, ATP8A2, GJA3, LNX2, XPO4, AGPAT3, KATNAL1, RNF17, DCLK1, PARP4, SHISA2, POLR1D, MTIF3, FREM2, FRY, TEX26, CRYL1, FLT3, CCDC169, MTUS2, N4BP2L2
